Paper: PMC11970016
Gene lists read by software from the paper's tables and supplementary files (Rummagene). Names were converted to human gene symbols, whatever the organism studied; row order is not kept.

Column: 12864_2025_Article_11538.nxml-Table_2-Gene__Symbol
Genes (26): ATP5F1C BCCIP CHAF1B EIF2S1 FKBP15 GFM1 GINS2 GMPS MCM5 MED12L MRPL15 MRPL21 MRPS2 NMD3 PSMA3 PSMB4 PSMC2 RPF2 RPL12 RPL23A RPL27A RPL3 RPL37A RSRC1 SEC61A2 USP10

Column: 12864_2025_11538_MOESM2_ESM.xlsx-Table_S1-Unnamed_1
Genes (50): ATP5F1C ATP6V1D BCO1 BLTP2 CDH9 CHAF1B CTDSP1 DNAJC2 EIF2S1 EIF3D ELFN2 ENTPD8 FGL2 GAR1 GFM1 GINS2 GMPS GPR78 GRIN1 IMP4 LRRC47 MCM5 MRPL15 MRPL21 MRPL46 MRPS2 NLRC5 NUSAP1 OGN PRPF8 PSMA1 PSMA3 PSMB4 PSMC2 RPAP1 RPF2 RPL12 RPL23A RPL3 SEC16A SEC24D SEC61A2 SEZ6 SLC33A1 SMC1B SMC4 SUPT6H SYNPO2 TMPRSS6 USP10

Column: 12864_2025_11538_MOESM2_ESM.xlsx-Table_S1-Unnamed_2
Genes (50): AATF ATP5F1C BCCIP CCT6A CHAF1B DDX52 DHX32 DNAJC2 EIF2S1 EIF3D EIF3M FKBP15 GAR1 GFM1 GINS2 GMPS IMP4 KCTD19 MCM5 MRPL15 MRPL21 MRPL41 MRPL46 MRPL9 MRPS11 MRPS2 NLE1 NMD3 PSMA1 PSMA3 PSMA4 PSMB4 PSMC2 PSMD14 RPF2 RPL12 RPL23A RPL27A RPL3 RPL37A RPLP1 RSRC1 SEC61A2 SLC33A1 SMC1B SMC4 WDHD1 WDR31 WDR75 ZC3H15

Column: 12864_2025_11538_MOESM2_ESM.xlsx-Table_S1-Unnamed_3
Genes (47): APOA1 APRT ATP6V1G1 BORA C8B CFI CHCHD2 CLDN14 CORO6 CTU2 DPH1 E2F8 EGF EPHB2 FANCI FBXO22 FEV FSHB GPR149 HIBCH HM13 KIFBP LCAT LNX1 LRRC57 MFSD6 MRPS17 NEIL3 NELFB NF1 NPBWR2 ORC5 PAX6 PIGS PMPCA PRKAG3 PRR11 PSMD13 PSTPIP1 RAD21L1 RNPC3 RPA1 RSRC1 SERPINF2 SLC6A11 TIMM22 TTC4

Column: 12864_2025_11538_MOESM2_ESM.xlsx-Table_S1-Unnamed_4
Genes (50): AATF ATP5F1C BCCIP C1QA CCT6A CDT1 DDX47 DDX52 DHX32 DLGAP5 EIF2S1 EIF3D EIF3M FKBP15 GINS2 GMPS IMP4 KCTD19 KIF23 MCM5 MRPL15 MRPL21 MRPS11 MRPS2 NLE1 NMD3 NUSAP1 OIP5 PSMA1 PSMA3 PSMB4 PSMC2 PSMD14 RAD51 RBM19 RPF2 RPL12 RPL23A RPL27A RPL3 RPL37A RPLP1 SEC61A2 SMC4 TACC3 TMPRSS6 TPX2 WDHD1 WDR31 WDR75

Column: 12864_2025_11538_MOESM2_ESM.xlsx-Table_S1-Unnamed_5
Genes (50): AAMP AATF CDKN3 CENPN CHAF1B DDX17 DDX47 DDX52 DHX32 DPH1 EIF3M EXOC3L1 FANCI FGL2 FKBP15 FSHB GINS2 GMPS GPR149 IMP4 KCTD19 KIF23 MFSD6 MRPL15 MRPL21 MRPL9 MRPS11 MRPS2 NLE1 NLRC5 NMD3 NPBWR2 OIP5 PIGS PSMA4 PSMB4 PSMD13 PSMD14 PSMD4 RAD51 RBM19 RPF2 RPL37A RPLP1 RSRC1 SEC61A2 TPX2 TTC4 WDR31 WDR75

Column: 12864_2025_11538_MOESM2_ESM.xlsx-Table_S1-Unnamed_6
Genes (48): APOA4 ARHGEF26 C8A C8B CDT1 CFI CHAF1B CLTC CNOT1 DLGAP5 ENTPD8 EXOC3L1 GINS2 ITIH2 KIF23 MCM5 MED12L MED13 MFSD6 MGA MRPL21 NAV2 NELFB NF1 NUSAP1 ORC5 PIGS PRPF6 PRPF8 RAD21L1 RAD51 REV3L RPA1 SEC16A SEC24D SERPINF2 SLC33A1 SLC38A7 SMC1B SMC4 SUPT6H TACC3 TMPRSS6 TPX2 UPF2 USP10 USP37 WDHD1

Column: 12864_2025_11538_MOESM2_ESM.xlsx-Table_S1-Unnamed_7
Genes (50): AAMP AATF ATP5F1C BCCIP CCT6A DDX17 DDX47 DDX52 DHX32 DNAJC2 DPH1 EIF2S1 EIF3D EIF3L EIF3M FKBP15 GAR1 GFM1 GMPS IMP4 KCTD19 MRPL15 MRPL21 MRPL46 MRPL9 MRPS11 MRPS2 NLE1 NMD3 PSMA1 PSMA3 PSMA4 PSMB4 PSMC2 PSMD13 PSMD14 PSMD4 RBM19 RPF2 RPL12 RPL23A RPL27A RPL3 RPL37A RPLP1 RSRC1 SEC61A2 TTC4 WDR31 WDR75

Column: 12864_2025_11538_MOESM2_ESM.xlsx-Table_S1-Unnamed_8
Genes (50): AATF BCCIP CCT6A CDKN3 CDT1 CENPN DDX17 DDX47 DDX52 DHX32 DLGAP5 EIF2S1 EIF3D EIF3M FANCI FKBP15 GINS2 GMPS IMP4 KCTD19 KIF23 MRPL15 MRPL21 MRPS11 MRPS2 NLE1 NMD3 NUSAP1 OIP5 PSMA1 PSMA3 PSMA4 PSMB4 PSMC2 PSMD13 PSMD14 PSMD4 RAD51 RBM19 RPF2 RPL12 RPL23A RPL27A RPL3 RPL37A RPLP1 RSRC1 TPX2 WDR31 WDR75

Column: 12864_2025_11538_MOESM2_ESM.xlsx-Table_S1-Unnamed_9
Genes (50): AATF BCCIP C1QA C1QB CCT6A CDKN3 CDT1 CENPN DDX17 DDX47 DDX52 DHX32 DLGAP5 EIF2S1 EIF3D EIF3M FKBP15 GINS2 GMPS IMP4 KCTD19 KIF23 MCM5 MRPL15 MRPL21 MRPS11 MRPS2 NLE1 NMD3 NUSAP1 OIP5 PSMA1 PSMA3 PSMA4 PSMC2 PSMD14 RAD51 RBM19 RPF2 RPL12 RPL23A RPL27A RPL3 RPL37A RPLP1 SMC4 TPX2 WDHD1 WDR31 WDR75

Column: 12864_2025_11538_MOESM2_ESM.xlsx-Table_S1-Unnamed_10
Genes (50): ATP5F1C CCT6A CDT1 CHAF1B COPB1 DNAJC2 EIF2S1 EIF3D EIF3L EIF3M GAR1 GFM1 GINS2 GMPS MCM5 MRPL15 MRPL21 MRPL41 MRPL46 MRPL9 MRPS11 MRPS2 NDUFAF1 NMD3 PRPF8 PSMA1 PSMA3 PSMB4 PSMC2 PSMD14 RPF2 RPL12 RPL23A RPL27A RPL3 RPL37A RPLP1 RSRC1 SEC16A SEC24D SEC61A2 SEC63 SLC33A1 SMC1B SMC4 SUPT6H UBB WDHD1 WDR31 ZC3H15

Column: 12864_2025_11538_MOESM2_ESM.xlsx-Table_S1-Unnamed_11
Genes (50): ATP5F1C BCCIP BCO1 BLTP2 CCT6A CDT1 CHAF1B DDX52 DLGAP5 DNAJC2 EIF2S1 EIF3D ENTPD8 FGL2 GAR1 GFM1 GINS2 GMPS IARS1 IMP4 LRRC47 MCM5 MRPL15 MRPL21 MRPL46 MRPS2 NLRC5 NMD3 NUSAP1 PSMA3 PSMB4 PSMC2 RPF2 RPL12 RPL23A RPL27A RPL3 SEC61A2 SLC33A1 SLC38A7 SMC1B SMC4 SUPT6H SYNPO2 TACC3 TMPRSS6 TPX2 USP10 WDHD1 WDR31
